Gene lists read by software from the paper's tables and supplementary files (Rummagene). Names were converted to human gene symbols, whatever the organism studied; row order is not kept.

Genes (16): ITGB3 ANPEP THY1 TNFRSF8 FUT4 DPP4 KIT NCAM1 SPN CXCR3 CD52 IL3RA PROM1 CD34 ITGAV CD2
Column: main.nxml--CD
Caption: of CD25, CD30 and CD52. By contrast, MC did not stain positive for CD2 (**Table 3**)  Cell surface phenotype of neoplastic mast cells assessed by flow cytometryDiagnosisCD2CD13CD15CD25CD26CD30CD34CD43CD51CD52CD56CD61CD90CD117CD123CD133CD183

Paper: PMC3939382
